Paper: PMC11476914
Source: Rummagene, which extracts columns of genes from supplementary tables. Genes are given as human symbols even where the study used another organism, and not in the table's order.

Column: ijms-25-10843.nxml-Table_1-Gene
Genes (7): CLDN4, LCN2, MSLN, PSCA, S100A4, SFN, TFF2

Column: ijms-25-10843.nxml-Table_3-Target
Genes (11): ATM, BRAF, CDKN2A, CTNNB1, ERBB2, FGFR1, KRAS, NF1, PIK3CA, ROS1, TP53
